Paper: PMC11371109
Gene lists read by software from the paper's tables and supplementary files (Rummagene). Names were converted to human gene symbols, whatever the organism studied; row order is not kept.

Column: po-8-e2400038.nxml-TABLE_2-Gene_Fusion
Genes (27): RSPO3 NTRK3 NOTCH2 PDGFRA EGFR ESR1 MET SYK NOTCH1 RET NTRK1 NRG1 NTRK2 RSPO2 PDGFRB BCL2 NOTCH3 CCNE1 PDGFB FLT3 FGFR2 BRAF ROS1 RAF1 FGFR1 ALK FGFR3
